Paper: PMC8179160
Source: Rummagene, which extracts columns of genes from supplementary tables. Genes are given as human symbols even where the study used another organism, and not in the table's order.

Column: pnas.2022486118.sd01.xlsx-transfer_signature_gene_lists-ENSG; pnas.2022486118.sd01.xlsx-transfer_signature_gene_overlap-ENSG
Genes (642): DEFA3, CPEB4, MEST, BATF2, LGALS3, SNX10, HR, RFC2, RAB32, ALDH2, AK2, PSMA1, TMEM98, SORBS1, RPL10A, IKZF1, AKT3, FRMD5, KYNU, TPI1, FGF6, CKAP4, S100A8, GCLM, CNBP, PRSS23, OSMR, KCNE2, EDC4, BLTP3B, PPIA, ATF3, CPA4, DEPDC1, MEF2C, NOLC1, ZFAND2A, NUB1, ENO3, FCAR, PSMB10, H2AJ, ADCY6, KCNK5, NHERF1, ITGAM, BAAT, USP14, RIPK1, HNF4A, OLFM4, STAT2, MSC, IGFBP4, EDF1, TUBB2B, SLC6A6, SPAG4, TBX21, CCL3L3, SEC22B, PDK4, FBXO32, GLDC, PFKP, NDUFS2, TP53, CPT1A, RXRA, ARL3, DHRS7B, HAS2, VAV3, GSTK1, BEST3, MGAT1, GYS2, ILF2, CDK5R1, RDH11, CRYAB, MSH2, CACNB2, NACAD, LDHC, JAK2, NCK2, ALDH1A2, SYNGR1, PPARA, ANKH, ANAPC5, FMR1, IFITM1, AGTRAP, IRS2, CASP1, RNF144B, MCM7, CALR, CHEK1, IDH2, XCL1, SLC25A19, POLA2, PFN1, MIEN1, SPSB1, TIMM10, CD24, GYS1, HSPA1B, MS4A6A, KRT19, PRIM2, ACSM1, PTX3, AK7, COL4A2, ANKZF1, MPO, OAS1, CPN1, IRGQ, CTHRC1, HLA-DQB1, HUWE1, MORC3, CFH, MGST2, GSTP1, AAAS, GNE, OAS3, DDIT3, IFNAR1, GRAMD1B, EFNA3, POLR3D, H2BC8, RBM4, CCL2, IL1A, C1QA, SHMT1, IL7, NSUN7, POLH, ME1, MANSC1, ETV7, BCAP31, MYL1, NAMPT, SERPINA6, RNF31, ACSL6, MPZL2, OTUD1, ARG1, LLGL2, KRT6A, CD274, RIT1, ACHE, GMFB, TGM1, NKD1, MDH2, ALDOA, PSMD7, FBXO8, CXCR3, CDC7, CYP1B1, FOLR3, TFRC, CAMKK2, TNFRSF1A, PARP8, ASS1, DLG1, IRF4, MYO5C, CKB, CIT, B3GNT5, HMGCR, FOSB, LSS, GNAI1, DNASE1L1, CETN2, CDKN3, NOP2, C6orf62, ECT2, PHEX, CD300LB, CFP, HEPHL1, PDGFC, CASP7, SLC20A1, BAZ1A, PLA2G4C, RBP7, MYD88, LRRC28, CASP2, FUS, PDCD1LG2, CCK, CEACAM4, SNX2, KCNMA1, EPHA4, GBP2, DNAI7, MYOF, ZNF107, MALT1, TRAP1, TNNC1, TLR8, CEACAM19, CLGN, CD9, LDLRAP1, LTA4H, OASL, MSR1, GAPDH, CELSR1, PSME2, SNX6, E2F4, WASF1, RUNX1, DDB1, BCKDHA, MYC, SH3RF1, MPG, CXCL10, BCL2L14, IBTK, SCRN1, NMNAT1, IDH1, PSMB9, PDCD4, DRAP1, MAFB, YRDC, MMP8, SPTAN1, RACGAP1, F2RL1, ARL8A, MKX, STK3, IMMT, FGG, RNASE6, LCT, ELOVL3, ADGRA2, SYNGR2, ICAM4, ERMAP, TAGLN2, BCL2L2, FOXP3, STAT6, TYMP, CLCA2, B4GALT2, SEPTIN9, MRPL15, TRIM14, FEZ1, DUSP10, GFRA1, STARD3, TNNC2, S100A12, VCAN, CTSD, PRKG2, S100A9, NOC4L, AIFM1, ZDHHC19, COL19A1, SIAH2, PLK4, PFKFB2, GYPE, GMPPB, CD63, SLC26A6, TNFSF13B, CTLA4, SESN2, CSF1, FLVCR2, SEC61A1, FBXO6, CCNE1, MMD, RRAS, ANXA9, HDGF, PTGER3, MRPL11, BANF1, C1R, CXCL11, SAA2, POLK, TNFSF10, AGGF1, CHRNA7, RASGRP2, MAPK8, SERPINF2, RNASE3, SLC4A4, RHOT2, PSMD3, RXFP2, RAD18, PTS, RPH3A, APOA4, DTX4, ECM1, EPX, S100A10, CHI3L2, BMP1, PLCB4, ITGB5, PGR, NUP93, SLC25A3, NLRC5, PML, PLVAP, NDST1, SEC24D, CASP6, PEX6, SLC7A1, RET, HP, IL20RB, CBX8, HMOX1, MT1H, PLG, PJA1, STAP1, TSTD1, GABARAPL2, HLA-DRB5, FASN, LTF, IL27, CREM, GLOD5, SPOCK3, PPM1G, BCAR1, DUOX2, TP53INP1, TNFRSF1B, PAPSS2, GAPDHS, PSMB3, SLCO2A1, CCL22, AARS2, NOTCH4, BMAL2, NKX2-2, CAMK1G, CYP2E1, GK, UBE2L6, ITGA2, GNG8, COP1, HTATIP2, DLG5, CD1D, LCN2, CCL7, CMTM2, AP4B1, IGFBP2, B4GALT7, DNAH17, DNAAF1, CNDP2, ENGASE, PRPF3, CHST11, SPP1, COL17A1, LTB4R, B4GALT1, HM13, RRP9, IGSF6, M6PR, ARG2, ALDH1L1, INHBA, CD81, ROCK1, COL5A1, RHOG, CCL18, CRB3, FSTL4, PSEN1, SLFN5, HSD11B2, ZNF621, MRTO4, KRT82, GYG1, FECH, CSRP1, STAT1, GLCE, ANAPC11, SLC7A5, PICALM, CAMK2N1, TRAFD1, TSPAN13, XPNPEP1, PSME1, KLF4, DNASE1L3, DNAJC12, IL17RB, PDHA1, PSMB8, SLC6A9, KRAS, ZNF462, CXCL16, PVR, C3, ENDOG, DDX39A, RGS2, ARFGAP3, SPARC, CDADC1, TNFAIP2, ITPRIPL2, HDAC11, KIF2A, RFX5, IRF9, EHD4, THOP1, C1QB, ERBB2, FPR1, MCRS1, PADI4, MB, SLC7A11, VSIG4, ANKRD34B, FH, FAM162A, TNFRSF21, DDX60, NFYA, MMP7, PROCR, LPCAT2, CCT6B, ATP6V0B, TRIM5, PCSK9, NRP1, CXCL9, PPIB, LAP3, MSRB1, CD83, P3H1, MT2A, CLCN3, RTP4, KCNK10, IL33, PEX16, GSTM3, FMO3, BMX, MXI1, HLA-DQA1, ATG4B, EPOR, PDIA5, SAMD9, CXCL6, ALG1, SLC25A25, EPHX1, MICB, TRO, ZFPM2, KIR2DS4, TPD52L1, RCBTB1, GPAA1, FYCO1, NDUFB4, DAPP1, BST1, PFKFB4, PRKCG, WDHD1, EIF3B, CENPN, MSRB2, STC1, MOCS2, CD27, DUSP6, CAB39L, MVP, SEMA4G, HSPB8, WARS1, CLEC4A, PIM1, MAP7, IFI27, TRIM26, CHPT1, LY6E, CPAP, MOCOS, CTSK, SDHA, MDM2, IKBKE, CD4, LGALS8, EHMT2, TSPYL2, HDAC9, CCL3, IL21R, CHTF8, PTPN14, IGF1, SLC39A6, HEBP2, SLC1A4, IFNGR2, TMLHE, FAS, NETO2, APOBEC3F, CD151, IDUA, UCHL1, SLC2A8, DDAH2, DCP2, PRKAA2, CSTA, SFN, GMPPA, DLG4, ARHGEF2, TLR7, TM7SF2, FBLN5, BIRC2, CTSG, TBL1X, BAALC, AKAP12, TMEM100, PLA2G4A, IRF7, MUC1, HSPA6, VAT1, PSMA4, NR4A1, TMF1, DDOST, FBXL14, TFPI, FBN1, CCL25, HLA-B, GCH1, EGR2, FN1, SORD, PEX14, CD36, ETS1, HPS3, TAF13, AKR1A1, TRIM21, EIF4H, PRDX2, LPGAT1, PPFIA4, SPN, RNF214, SERPING1, ACLY, UQCRC2, DPEP3, ELAPOR1, JUNB, DNAJC18, NDUFV1, STX11, CAT, IFRD1, HNRNPA2B1, RAD51C, NKX3-1

Column: pnas.2022486118.sd01.xlsx-transfer_signature_gene_lists-gene_name
Genes (641): SORD, GAPDHS, AGGF1, ELAPOR1, TNNC2, COL5A1, BMAL2, IL1A, B4GALT1, THOP1, SORBS1, PSME2, ZNF621, KYNU, C6orf62, HUWE1, MVP, DRAP1, LLGL2, MYC, C1R, POLK, PSME1, PLCB4, LAP3, TRIM26, HMOX1, ETV7, CYP1B1, PEX14, CD274, IL17RB, LPCAT2, HR, AAAS, MCM7, MYD88, MALT1, TMF1, DNASE1L3, GMFB, S100A9, CACNB2, CPAP, HDGF, EPX, PSMB10, CASP1, GNG8, ATF3, RPL10A, SEC24D, GSTP1, ALDH1L1, SERPING1, CYP2E1, TNFRSF21, BATF2, CFP, IGFBP4, MAFB, HDAC9, LCN2, PADI4, SERPINA6, FBXL14, STAT1, ANAPC11, ARL8A, IRF7, TLR8, BEST3, ROCK1, IL21R, RXFP2, NFYA, SLC26A6, RIPK1, EIF3B, NACAD, LY6E, ECM1, ALG1, PRKG2, TRAFD1, LDLRAP1, BCL2L14, DDAH2, CCK, TUBB2B, FLVCR2, MANSC1, ALDH1A2, HP, BMX, MOCOS, DDX39A, YRDC, OAS1, PTPN14, NDUFS2, MPZL2, CTLA4, TNFSF10, SYNGR1, RPH3A, CNBP, DTX4, MDH2, SLC25A19, IRF9, CHRNA7, ACHE, APOBEC3F, CCL3, SLC7A11, PJA1, MGAT1, HNF4A, ATP6V0B, FECH, NDUFB4, CDKN3, AKAP12, CSF1, ITPRIPL2, IKZF1, PDHA1, STAT6, CTSG, BIRC2, ACLY, BST1, POLH, CIT, CREM, DLG4, MYO5C, ACSM1, PRKCG, WASF1, TNFRSF1A, B4GALT7, DUSP10, OASL, IL33, TMEM100, IGF1, CETN2, EGR2, FBXO6, GMPPA, RACGAP1, F2RL1, CHI3L2, KIR2DS4, NDST1, PLG, SLC25A25, SLC39A6, APOA4, VAT1, MSH2, SLCO2A1, FGF6, TFPI, PVR, RHOG, DNAAF1, IFNAR1, AKR1A1, SDHA, CCL3L1, MKX, GBP2, S100A10, MORC3, SEC61A1, PSMD3, LRRC28, DHRS7B, TBL1X, COL4A2, TNFSF13B, EPHX1, OSMR, PCSK9, M6PR, PPM1G, MT2A, CD36, DLG1, TSPAN13, NOLC1, CXCL11, SPARC, TPI1, UCHL1, RASGRP2, AGTRAP, TRAP1, IFI27, MICB, SPN, UBE2L6, GSTM3, TYMP, C1QB, RAB32, IDH1, CTHRC1, CDK5R1, CCL7, NR4A1, PARP8, CKAP4, XPNPEP1, PDCD1LG2, TSTD1, NETO2, IL27, PSMA4, TMEM98, RFX5, KRT82, SYNGR2, HLA-DRB5, BAALC, TIMM10, PEX6, ZFPM2, SERPINF2, SEMA4G, RNF144B, CXCR3, PPIA, ANAPC5, GLCE, GYS2, TRIM5, ME1, STC1, FN1, SPP1, TRIM14, HSPA1B, IFITM1, SEPTIN9, HMGCR, CD24, ASS1, MB, MSC, TNNC1, STK3, PICALM, GYS1, EIF4H, OAS3, MOCS2, PDIA5, PLVAP, DCP2, SNX10, GMPPB, BCAP31, H2AJ, ARHGEF2, FGG, SEC22B, CCL2, IDH2, MIEN1, RRP9, FAS, SFN, DDX60, AKT3, KLF4, TPD52L1, GLDC, NKX3-1, NLRC5, FAM162A, JUNB, PSMB3, PRIM2, DPEP3, CLCN3, GCH1, TM7SF2, TBX21, STX11, HEPHL1, CLCA2, FBN1, TAF13, RAD51C, PRKAA2, ACSL6, TP53, CLGN, CCNE1, MPG, CAMKK2, NOP2, CKB, IFNGR2, POLR3D, CHST11, STAP1, LGALS3, MT1H, SIAH2, ITGAM, IRGQ, DDOST, NAMPT, CALR, ALDOA, ANKZF1, PPARA, SNX2, DUOX2, FBXO8, EHD4, DEPDC1, HSD11B2, CAB39L, FMR1, MXI1, FBLN5, KRT19, CENPN, NKX2-2, RNF214, GRAMD1B, CD1D, BANF1, ZFAND2A, ARG2, PSEN1, GYG1, FBXO32, SLC4A4, CBX8, TMLHE, CSTA, RBM4, ANKRD34B, NUB1, FASN, AK7, DLG5, CCL22, CDADC1, IKBKE, EFNA3, PRDX2, MSRB2, CAMK2N1, CXCL10, COP1, BCAR1, NUP93, SPTAN1, RNASE6, COL17A1, IDUA, TNFRSF1B, S100A8, SLC7A1, CDC7, DUSP6, CLEC4A, CTSD, MUC1, CHPT1, BAZ1A, DEFA3, LCT, CXCL16, USP14, CRYAB, EPHA4, POLA2, SHMT1, HAS2, CD27, GFRA1, CEACAM4, ILF2, IBTK, ARFGAP3, SLFN5, MSR1, SCRN1, CXCL6, GYPE, RUNX1, FUS, FOLR3, PFKFB4, MAPK8, ZNF462, MEST, MRPL11, NDUFV1, CXCL9, CMTM2, LTF, E2F4, HLA-DQA1, ADGRA2, ECT2, BAAT, PDGFC, PFN1, DNAJC12, MCRS1, ERBB2, P3H1, STAT2, CHTF8, LSS, PTGER3, TLR7, MYOF, ELOVL3, AK2, CEACAM19, RET, PSMB8, FOSB, BCKDHA, DNASE1L1, CD151, WDHD1, ARL3, B4GALT2, HPS3, CPN1, CHEK1, CCL18, MYL1, ITGA2, PROCR, NOTCH4, SLC20A1, ANKH, INHBA, SH3RF1, IRS2, PSMD7, HNRNPA2B1, EHMT2, KIF2A, DDIT3, MRPL15, EPOR, VCAN, NMNAT1, GNE, HM13, TRIM21, NOC4L, PFKFB2, PAPSS2, CD63, OTUD1, PEX16, HDAC11, CD4, CSRP1, CAT, DDB1, SPOCK3, B3GNT5, HEBP2, FYCO1, CPT1A, FEZ1, PLA2G4C, PGR, IMMT, PDK4, LDHC, RGS2, TP53INP1, NHERF1, PDCD4, NSUN7, SLC25A3, MMD, SLC6A6, SAA2, IFRD1, TGM1, IL7, RNASE3, JAK2, CD83, MEF2C, XCL1, SLC1A4, IRF4, ARG1, CD9, IGSF6, FMO3, ADCY6, COL19A1, AARS2, SPSB1, TNFAIP2, CPA4, RDH11, ITGB5, IL20RB, MS4A6A, DNAH17, HSPA6, KCNMA1, NKD1, LTA4H, HTATIP2, RCBTB1, SLC6A9, GLOD5, SLC7A5, KRAS, RBP7, CPEB4, TRO, CELSR1, PRPF3, FCAR, AP4B1, PHEX, MSRB1, HLA-B, AIFM1, UQCRC2, PRSS23, RRAS, TAGLN2, NCK2, MMP8, CASP7, NRP1, SPAG4, CCL25, MAP7, PTS, ERMAP, EDF1, DNAJC18, KRT6A, MMP7, RNF31, GSTK1, CASP2, FPR1, TSPYL2, PSMA1, PIM1, ATG4B, ENDOG, GAPDH, CASP6, RIT1, CFH, CTSK, KCNK5, FSTL4, EDC4, C3, GK, MRTO4, HSPB8, GABARAPL2, CCT6B, VSIG4, GNAI1, RHOT2, CRB3, PFKP, ENGASE, SESN2, PPIB, PLA2G4A, SAMD9, ANXA9, KCNE2, IGFBP2, DAPP1, ETS1, RTP4, BCL2L2, VAV3, RAD18, FH, PML, CAMK1G, C1QA, PPFIA4, ICAM4, MDM2, SNX6, RXRA, S100A12, BMP1, CD300LB, TFRC, HLA-DQB1, PSMB9, SLC2A8, KCNK10, LTB4R, CD81, BLTP3B, LGALS8, CNDP2, ALDH2, GPAA1, MGST2, PTX3, DNAI7, OLFM4, RFC2, ZDHHC19, ZNF107, WARS1, FRMD5, ENO3, PLK4, LPGAT1, STARD3, MPO, GCLM, FOXP3

Column: pnas.2022486118.sd01.xlsx-transfer_signature_gene_overlap-gene_name
Genes (640): TRIM5, IL17RB, GAPDHS, CCL3L1, TAGLN2, NLRC5, POLH, CASP2, PFN1, EPOR, RXRA, PDCD1LG2, EIF4H, ETV7, DLG4, BAAT, DDX39A, CAT, VAV3, CD300LB, GMFB, SEC61A1, ACLY, MPG, CDADC1, FSTL4, CDK5R1, AGGF1, PPM1G, CHST11, GAPDH, FAM162A, SLC6A9, HLA-DQA1, PHEX, WDHD1, PTPN14, FBXL14, WARS1, GNE, HAS2, LDHC, DPEP3, MRTO4, FBXO32, LGALS8, ANXA9, GYS1, MRPL11, CXCL6, CAMK2N1, ARHGEF2, AP4B1, TNFSF13B, GPAA1, IFITM1, RFX5, CCL22, AKT3, LTB4R, CREM, IL27, CYP1B1, BEST3, TSPAN13, BATF2, EHMT2, IRGQ, KCNK5, PSMD3, RET, FPR1, ANKH, DNAAF1, ZFAND2A, DUSP6, DNAJC12, DNASE1L3, GBP2, PRDX2, RDH11, EPHX1, BCL2L2, ETS1, MYD88, SNX10, ITGA2, DDOST, SLC2A8, CDKN3, OLFM4, PDGFC, SLC20A1, CCL18, SLC1A4, TMF1, CXCL10, KRT19, STK3, GLDC, ILF2, GSTP1, NDUFB4, M6PR, FOSB, PDIA5, ZDHHC19, PRIM2, CAMKK2, SLFN5, NSUN7, CASP7, CCL7, JAK2, RHOT2, S100A12, PEX6, SLC25A19, PSMB3, CMTM2, NACAD, GRAMD1B, IRS2, STAT1, SLC7A11, SNX6, TNNC1, CRYAB, KCNE2, PSMD7, BAZ1A, MOCS2, KIR2DS4, CCL2, NKX2-2, VAT1, FBN1, STC1, FN1, COL19A1, TPD52L1, NOP2, CXCL16, GSTM3, GMPPB, CSTA, H2AJ, TFRC, S100A9, FBLN5, RPH3A, PVR, ARFGAP3, HUWE1, IL1A, AIFM1, RBP7, GLOD5, ARL8A, SFN, RIPK1, SAA2, APOBEC3F, JUNB, NDUFS2, NRP1, RUNX1, ZNF621, EGR2, CD9, NHERF1, TSTD1, MUC1, TRIM14, IFNAR1, RTP4, DNAJC18, ROCK1, ADCY6, NKX3-1, ATF3, PCSK9, CAB39L, NOTCH4, PIM1, FAS, IRF4, SAMD9, ME1, MEST, KYNU, CIT, IKZF1, PADI4, LGALS3, GSTK1, TNFRSF1B, NUP93, ALDOA, DDX60, PSEN1, PRPF3, PRKG2, TLR8, NOC4L, ATP6V0B, TMEM98, CXCL9, PFKFB4, CALR, EPX, DRAP1, CCK, CHRNA7, CD274, DUSP10, MYC, ACSM1, INHBA, B4GALT7, FYCO1, FBXO8, GYPE, ITPRIPL2, IL20RB, CD63, SPAG4, SORBS1, ALDH1A2, GCH1, IDH2, ANAPC5, OAS3, CD151, UCHL1, C1R, MALT1, RXFP2, KIF2A, DEFA3, P3H1, SESN2, IGFBP2, IDUA, CTSG, MSR1, CKAP4, MAP7, ELAPOR1, FEZ1, PLK4, CYP2E1, HLA-B, CLEC4A, BLTP3B, HDAC11, TRIM26, SNX2, STAP1, ENGASE, LTF, LTA4H, OSMR, TGM1, CENPN, CSF1, ZNF462, THOP1, HSPA1B, RAD51C, AKR1A1, CD27, RNF214, CPA4, PLA2G4A, MT2A, HMGCR, CHEK1, MGAT1, HEPHL1, STARD3, C1QB, PLG, STX11, PSMB9, ECM1, OTUD1, IFNGR2, ITGAM, ARG1, SCRN1, ENO3, MICB, MMP7, CD1D, RNF31, CPAP, CETN2, MMD, SLC25A25, DNAI7, C3, TM7SF2, SLC25A3, RNASE6, RNF144B, NMNAT1, BMAL2, RRAS, PLVAP, TMLHE, CKB, PPIA, LRRC28, KCNK10, USP14, NETO2, MMP8, HDGF, BIRC2, MAPK8, GMPPA, COL17A1, SLC39A6, IFRD1, MSRB1, HDAC9, TYMP, MSC, ANKRD34B, MANSC1, TMEM100, CELSR1, SIAH2, SERPING1, TP53, PSMB10, VSIG4, IL33, EPHA4, VCAN, XPNPEP1, CCT6B, STAT6, C1QA, GABARAPL2, TIMM10, EDC4, OASL, MSRB2, CD4, NDST1, AGTRAP, PML, GNG8, DNASE1L1, MSH2, OAS1, TPI1, ICAM4, TBL1X, HSPB8, SEC22B, BCL2L14, LSS, SLC6A6, WASF1, ADGRA2, FBXO6, EIF3B, KRT82, CACNB2, MIEN1, TNNC2, KRAS, DLG5, CPT1A, BMX, GK, SPTAN1, CD83, RACGAP1, NDUFV1, LCN2, FASN, MYL1, PDK4, PLCB4, HR, PJA1, NR4A1, HNRNPA2B1, MKX, BST1, FMO3, ANKZF1, SLCO2A1, PRKAA2, RASGRP2, IRF9, NAMPT, MEF2C, NUB1, AK2, LPCAT2, DAPP1, ERMAP, IL7, FMR1, GYG1, ATG4B, IRF7, ALDH2, MS4A6A, ACHE, MXI1, RAB32, DDAH2, TLR7, ZNF107, SLC7A1, CXCR3, TNFAIP2, CLGN, MDH2, IDH1, PEX16, CCL3, GLCE, CTSK, PICALM, PRKCG, FLVCR2, IL21R, SEMA4G, RAD18, FOLR3, SPARC, COP1, B3GNT5, CXCL11, B4GALT1, NFYA, TUBB2B, CTLA4, CTSD, TNFSF10, PSME2, NKD1, IMMT, CHPT1, PSMB8, PAPSS2, BAALC, AKAP12, MCRS1, HSPA6, TNFRSF21, GCLM, SLC26A6, DEPDC1, GYS2, UBE2L6, IGF1, CLCA2, CTHRC1, PPARA, MYO5C, COL4A2, MORC3, GFRA1, DHRS7B, RPL10A, APOA4, E2F4, RRP9, ASS1, SORD, SPOCK3, PGR, SPN, YRDC, KLF4, HEBP2, CRB3, HM13, ENDOG, SYNGR1, DUOX2, CBX8, POLA2, STAT2, IBTK, TSPYL2, IFI27, SEC24D, SPP1, DDIT3, EFNA3, PSMA1, MPO, HSD11B2, TBX21, CHTF8, TAF13, SERPINF2, CLCN3, DTX4, IKBKE, F2RL1, FH, CFH, KRT6A, NOLC1, RNASE3, CASP1, ARG2, PPIB, CDC7, SLC4A4, CAMK1G, HNF4A, TRAFD1, PTS, NCK2, MB, DCP2, FECH, MPZL2, ALG1, PROCR, ITGB5, TP53INP1, DDB1, PLA2G4C, COL5A1, EHD4, SYNGR2, CSRP1, MCM7, BANF1, CPN1, HLA-DRB5, PRSS23, RIT1, BCAP31, RGS2, CEACAM4, ECT2, HLA-DQB1, ARL3, LDLRAP1, SHMT1, FGF6, CD36, RHOG, CHI3L2, PARP8, HP, SDHA, SH3RF1, SPSB1, S100A8, LAP3, C6orf62, MVP, POLR3D, LPGAT1, FGG, CNDP2, AARS2, FUS, PFKFB2, RCBTB1, PEX14, BMP1, CD81, FOXP3, MYOF, B4GALT2, ALDH1L1, MGST2, CNBP, IGFBP4, MT1H, PDCD4, PSME1, CCL25, ERBB2, S100A10, MOCOS, GNAI1, TRO, EDF1, RFC2, TNFRSF1A, CPEB4, CD24, BCKDHA, POLK, SERPINA6, ELOVL3, PFKP, CEACAM19, IGSF6, FCAR, PDHA1, BCAR1, LCT, LLGL2, SLC7A5, AAAS, CASP6, LY6E, PPFIA4, HTATIP2, ANAPC11, HPS3, XCL1, TRIM21, RBM4, TFPI, DNAH17, FRMD5, PTX3, ACSL6, KCNMA1, AK7, MAFB, MDM2, ZFPM2, UQCRC2, CFP, TRAP1, MRPL15, DLG1, CCNE1, PSMA4, PTGER3, HMOX1
